Paper: PMC6710041
Gene lists read by software from the paper's tables and supplementary files (Rummagene). Names were converted to human gene symbols, whatever the organism studied; row order is not kept.

Column: aging-11-102135-s004.xlsx-Significant_Whites_NF_vs_F-Supplementary_Table_3_Genes_significantly_different_between_non-frail_and_frail_whites
Caption: between non-frail and frail blacks and whites are listed in Supplementary Table 2 and **Supplementary Table 3**
Genes (455): COTL1, GADD45B, GFI1B, SCAND1, ACSL1, NLRP6, CREB5, CSF2RB, FMN1, IFI6, NAMPT, B4GALT5, RASGRP3, IL6, MZT2A, FOLR3, TMEM258, SOD2, CSF3R, IFRD1, HCAR3, MME, ATF3, PTGER4, LIPA, SECTM1, GNLY, SLC16A10, TECPR2, BCL6, OR2B11, GZMB, CST3, CD300A, PLK3, SPARC, ASTL, STEAP4, MPP1, SPTB, RAB11FIP4, EGR2, S1PR5, PHOSPHO1, TBXAS1, PTGS2, GLUL, EFHD2, IL1RN, JDP2, NRGN, FAM20C, NT5E, ZFP36, NID1, TOM1, MATK, LIN7A, JUNB, SPATA20, ITPRIP, CD8A, PPIF, GSN, ABHD5, IMPDH1, OCLN, SPON2, SIPA1L2, RSAD2, TAMALIN, FRAT2, CDC42EP2, FGFBP2, LRRN3, HPS1, NFAM1, BANK1, MSRB1, PF4, SAMSN1, F2R, DUSP5, B3GNT8, CPSF1, BCL2A1, GPR15, EGR1, MYL9, NFKBIE, RILPL2, CXCR1, RNF144B, LIPN, CCL5, CXCL8, ZNF594, ZBTB10, MXD1, ZNF736, NOTCH1, H2AC15, SLC45A4, KCNJ2, MYO1F, SAXO2, PRICKLE1, KRT1, PTBP1, IL13RA1, C5AR1, CXCL2, SIRPB1, ITGB5, RNF149, BTLA, AZIN1, CD8B, CENPK, SMPDL3A, ZNF718, PF4V1, SRC, RAB20, THBS1, BTG3, GPR84, TMEM42, NLRP3, HAL, SLC25A37, HIF1A, H2AC11, OASL, SH3BGRL2, PILRA, APOBR, MAPKAPK2, FFAR2, ADM, PMAIP1, MYOM2, FCAR, FTL, CYP4F3, PRMT2IP, TENT5C, NFKBID, FCER1G, CEBPD, STX11, TTC38, TUFM, HCAR2, IRS2, LRG1, ERBB2, PLEK, FCGR3B, AMH, HLA-DRB5, DGAT2, FPR1, MGAM, NKG7, SPI1, CYP27A1, ADGRE2, PRF1, DNAJB1, SIGIRR, MFSD2A, TBX21, CIMAP1B, CCL3, IER2, C3AR1, CLEC4E, IFITM2, APMAP, TNIP1, IFI44L, CXCR4, BCAT1, CEBPB, TREM1, TNFSF9, GCH1, CRISPLD2, KCNJ15, SRGN, RAP1GAP2, AGTRAP, UPB1, AQP9, MFN2, RGS1, EHD1, SLC2A6, C19orf38, FRMD4A, ZYX, PIM3, C5AR2, TRAPPC14, PLAG1, CDKN1A, H3C10, MAP3K8, ICAM1, RASGEF1B, NPDC1, LILRB2, GP9, CLTB, FABP5, TSC22D3, METRNL, LIMK2, ADAMTSL4, CEACAM3, HLA-DQA2, SLC2A3, OSM, IER3, MAFB, CACFD1, FOS, DSC2, PTGDS, ETS2, ARMC5, NBEA, PLEKHG2, ADGRE1, PLAUR, VASP, NAPA, ALPL, KDM6B, FOSL2, VNN2, LGR6, TARP, GNG11, BCL3, IL1A, KIFC3, NFKB2, PTAFR, SLC7A5, ZC3H12A, DAPK2, HELZ2, OSBPL5, DUSP2, NBPF9, IL1R2, PTPRO, DYSF, IRAG1, GZMH, EREG, DOCK4, H2AC20, CD69, SOCS3, PADI2, APOBEC3B, FCRL6, ARID5A, TNNT1, KRT73, GCA, GRINA, IER5, CLDN5, CXCL3, CAVIN2, THBD, IL1R1, PLEKHG3, JUN, PFKFB3, ADGRG1, RNF19B, CST7, CISH, MFAP3L, SIGLEC1, NR4A2, TGFBR3, ZDHHC18, HBEGF, PALLD, SMAD7, PRR5L, TNF, LYPD2, STX3, EML6, MAP3K7CL, NFKBIA, SAT1, DUSP1, SLC43A2, NR4A1, C1orf21, G0S2, TNFAIP3, B3GNT7, TMEM176B, FLT3, TSHZ2, RHOC, CHST15, SLC11A1, BTG2, KRT23, ITGAX, PROS1, AEBP1, MARCKS, PLEKHO2, EGF, TNFRSF10C, ABTB1, ITM2A, COL18A1, CDKN1C, SNX18, ITGB3, LOC400499, TNFAIP6, CA6, AMPD2, H2AC21, NIBAN1, TCL1A, PLIN5, NFIL3, TCF7L2, CD83, CDKN2D, RELB, ITGA2B, MIDN, PDZD4, MAP1LC3A, ERGIC1, DACT1, IL1B, SERPINA1, PDE4B, GZMM, GLT1D1, BACH2, CD300E, SERPINB2, CDK11A, IFIT2, NINJ1, CTTN, SLC15A2, KRT72, JUND, HLA-DRB1, COL19A1, PTPRM, IRF1, ABCA2, RRP12, NADK, TLE3, EGR3, SIGLEC5, CAMKK2, FTH1, CNTNAP2, ATG2A, BTBD19, ARL5B, TYROBP, TMCC3, NABP1, CXCR2, CCDC141, FADS2, FOSB, RIPK2, PPP1R15A, MAP2K3, ADTRP, PELI1, ITPK1, BASP1, SIK1, GADD45A, RGS18, CXCL16, SDC4, CCL3L1, DENND3, MARCHF3, FPR2, RNF24, LILRA5, HFE, INKA2, TP53INP2, FCGR2A, MBOAT7, OTUD1, ADGRG3, MMP25, ACRBP, SLC15A3, CCNJL, SRXN1, CD163, PTGS1, SLC16A3, TNFAIP2, PRSS23, PER1, PROK2, SGK1, CLEC4D, TRIB1, MGLL, SIRPA, GABARAPL1, CHST2, H1-10, NELFA, DDIT4, APOBEC3A, CLU, PDLIM7, PREX1, CCL4, FCGR3A, DOCK5, BHLHE40, CSRNP1, UNC119B, ADGRE3, CXCL1, RGS2, ID2, LMTK1, GNAZ, FCRL1, LITAF, MAFF

Column: aging-11-102135-s002.xlsx-Table_S5-Supplementary_Table_6_Primer_Sequences_for_RT-qPCR_Validation
Caption: Gene specific primers were designed and are listed in **Supplementary Table 6**
Genes (36): MAPKAPK2, DENND6B, PTGS2, EGR1, TNF, RARA, GBP1, IFI44, FPR3, LRCH3, PF4, IFIT1, IL15RA, IRF4, CXCL3, IFI44L, IL1B, OSM, IFIT3, RSAD2, CXCL2, CCL5, CXCR1, TRIM25, TEPSIN, NOTCH1, CXCL1, SLC2A6, CDKN1A, FPR2, OAS3, ICAM1, HBB, FCGR3B, CALCA, IL6

Column: aging-11-102135-s006.xlsx-Significant_Blacks_NF_vs_F-Supplementary_Table_2_Genes_significantly_different_between_non-frail_and_frail_blacks
Caption: 2B. Genes significantly different between non-frail and frail blacks and whites are listed in **Supplementary Table 2**
Genes (203): TRIM25, RPS26, HLA-DQB1, ICAM1, S100A12, NLRP3, TDRD9, MXRA7, GAPT, FCRL2, BCL2A1, KLF10, LILRB4, TNFRSF1B, KLHL14, TPPP, REXO1, ABCA2, TNS3, CLEC4D, EGR2, PTP4A3, GPR15, CACFD1, SPTB, RAB11FIP4, TLR8, LTA4H, ELL2, H3C8, ITM2C, CD83, IGFBP3, CXCL2, RSAD2, CSTA, AGAP1, TCF4, S100A8, PDZD4, DGCR8, CMPK2, PIM3, CCDC163, CYB561, ALDH1A1, CRISPLD2, TSC22D3, ALPL, IL1RN, H1-0, TNFRSF17, HBA2, DDIT4, IL5RA, CCSER1, IGLL1, IL1B, MX1, FCRL1, PLAUR, SMPDL3A, SOX13, ST6GALNAC6, BTG2, TOB1, TNFAIP3, IFIT2, FCGR2B, GCNT2, TSPAN2, SOD2, COMT, AMH, ADAM23, S1PR5, CDK14, PF4, G0S2, OR2B11, B3GAT1, GZMH, CPSF1, CDKN1A, OBSCN, SEMA4C, ARL5B, IL18R1, FCGR3B, ADRB2, PI16, NKG7, ATF3, RIPK2, TARP, RAB11FIP5, LGR6, CCL4, GBP1, JUP, C1orf21, H3C3, IL13RA1, IRF4, BCAT1, PTGS2, SCN3A, CD1D, PTBP1, GPR84, THBS1, CCL3, TNF, UBE2J1, DUSP2, PLBD1, SASH1, TENT5C, PPIF, MNDA, ADGRG1, NINJ1, SIRAL2, NRG1, GM2A, NLRP2, UTS2, GAB1, MZB1, NFKBIA, MATK, CLIC4, TMEM258, TBX21, SIGLEC1, SAXO2, MARCKS, CFH, IFI44, MYBL1, CD6, CPNE5, PDCD1, SLC25A29, ADAM28, KCNJ2, IFIT1, ANKRD54, IER3, IL18RAP, ADAMTS1, CXCL3, SGK1, PDE4B, FMN1, BANK1, UNC119B, LAP3, DENND5B, TMEM176B, FPR3, RGS18, FCRL6, TLR7, LMNA, JCHAIN, MGAM, KRT73, LTBP4, TNFAIP2, ACCS, OAS3, CES1, TRAPPC4, EGR1, MEGF9, MX2, AEBP1, CD38, HLA-DRB5, EREG, FCRL5, PPP1R15A, GYPC, GASK1B, TNFRSF10C, LDLRAP1, SOCS3, SAMD3, CD163, IFI44L, GPSM1, POU2AF1, MS4A1, TGFBR3, RNF19B, CXCL8, IFIT3, COBLL1, EGR3, HBB, PRSS23, NPDC1
